Paper: PMC10062382
Source: Rummagene, which extracts columns of genes from supplementary tables. Genes are given as human symbols even where the study used another organism, and not in the table's order.

Column: nihms-1882602.nxml--Cytokines
Genes (10): IL9 IL17A IL1B IL15 IFNA1 IL4 IL7 IL2 IL5 IL13
